Paper: PMC3855994
Gene lists read by software from the paper's tables and supplementary files (Rummagene). Names were converted to human gene symbols, whatever the organism studied; row order is not kept.

Column: v1.xml-Table_1-Mg2_transporter
Genes (10): NIPA1 SLC41A3 TRPM6 SLC41A1 SLC41A2 ZDHHC13 NIPA2 MRS2 TRPM7 ZDHHC17
